Paper: PMC10592858
Source: Rummagene, which extracts columns of genes from supplementary tables. Genes are given as human symbols even where the study used another organism, and not in the table's order.

Column: media-1.xlsx-Table_S1-Epithelial_genes
Caption: et al., 2022. There was minimal overlap between the genes included in these signatures (**Table S1**)
Genes (35): ADAP1 ALDH3B2 ALOX5 ANXA4 ARAP2 ARHGEF5 ATP1B1 BLNK CAPN1 CD46 CD9 CNKSR1 COMT CYB561 CYP4F3 ERMP1 EVPL ICA1 KRT15 MGST2 MTUS1 MYH14 NHERF1 OCLN PLXNB2 PPFIBP2 RAB20 RABGAP1L RHOD SHANK2 SSH3 TMPRSS2 TNFSF13 TRIM31 XBP1

Column: media-1.xlsx-Table_S1-Mesenchymal_genes
Caption: et al., 2022. There was minimal overlap between the genes included in these signatures (**Table S1**)
Genes (48): AKAP12 ANK2 AP1S2 AXL BAG2 CALD1 CAVIN1 CEP170 CHN1 COL5A2 DENND5A EMP3 ETV1 FAM216A FERMT2 FHL1 FSTL1 GFPT2 GJA1 GLYR1 LGALS1 LHFPL6 LOXL2 MAP1B MSN MXRA7 MYL9 P3H1 PMP22 POGLUT2 POPDC3 RECK SACS SERPINE1 SH2B3 SOAT1 SOBP SPARC SRPX TGFB1I1 TMEFF1 TMEM158 TPM2 TRPC1 TUBA1A TUBB6 VIM ZEB1

Column: media-1.xlsx-Table_S1-Luminal_genes
Caption: et al., 2022. There was minimal overlap between the genes included in these signatures (**Table S1**)
Genes (15): CX3CL1 ESR1 FOXA1 GATA3 GRM4 GRM8 KRT18 KRT8 MUC1 NCAM1 NMUR1 PGR SLC39A6 TFF3 XBP1

Column: media-1.xlsx-Table_S1-Basal_genes
Caption: et al., 2022. There was minimal overlap between the genes included in these signatures (**Table S1**)
Genes (16): ANLN CCNE2 CDC7 CDCA7 CENPI CENPK CKS2 FABP7 KIF18A KRT17 KRT5 KRT6A KRT6B LAMB1 MIA STIL

Column: media-1.xlsx-Table_S1-pEMT_genes
Caption: et al., 2022. There was minimal overlap between the genes included in these signatures (**Table S1**)
Genes (25): ACKR3 ACTN1 ANXA5 CAVIN3 CDH13 DHRS7 EMP3 IGFBP7 INHBA ITGA5 ITGB1 ITGB6 LAMA3 LAMB3 LAMC2 MMP10 MMP2 P4HA2 PDPN SEMA3C SERPINE1 TGFBI THBS1 TNC VIM
